Paper: PMC12598404
Gene lists read by software from the paper's tables and supplementary files (Rummagene). Names were converted to human gene symbols, whatever the organism studied; row order is not kept.

Column: IID3-13-e70290-s004.docx-1-Cytokines; IID3-13-e70290-s004.docx-2-Cytokines
Genes (6): IL5 CXCL11 CCL4 CXCL12 CXCL10 CCL3
